Paper: PMC10964690
Source: Rummagene, which extracts columns of genes from supplementary tables. Genes are given as human symbols even where the study used another organism, and not in the table's order.

Column: 13578_2024_Article_1219.nxml-Table_1-Genes
Genes (11): CCL2, CD274, COL1A1, COL3A1, COL4A2, COL8A1, CXCL1, CXCL2, GAPDH, HLA-G, IDO1

Column: 13578_2024_1219_MOESM2_ESM.xlsx-Table_S1-Unnamed_1
Genes (9): ABL1, CCL2, CDC16, COL4A1, COMP, IDO1, PPARG, RUNX2, TP53

Column: 13578_2024_1219_MOESM2_ESM.xlsx-Table_S1-Unnamed_2
Genes (9): ACAN, ADIPOR1, ALKBH1, ALPL, CCL5, CDC7, CDKN2A, COL4A2, PTGS2

Column: 13578_2024_1219_MOESM2_ESM.xlsx-Table_S1-Unnamed_3
Genes (9): APEX1, BCL2, BGLAP, CCL8, CD36, CDC45, COL8A1, SOX9, TGFB1

Column: 13578_2024_1219_MOESM2_ESM.xlsx-Table_S1-Unnamed_4
Genes (8): APTX, CCL20, FABP4, FAS, GADD45B, MMP13, SIRT1, SPP1

Column: 13578_2024_1219_MOESM2_ESM.xlsx-Table_S1-Unnamed_5
Genes (9): ASF1A, CDKN1A, CEBPB, COL11A1, COL1A2, CXCL1, DBF4, LGALS1, OGN

Column: 13578_2024_1219_MOESM2_ESM.xlsx-Table_S1-Unnamed_6
Genes (6): ANAPC1, ATM, COL3A1, CXCL2, NFKB1, TNFAIP6

Column: 13578_2024_1219_MOESM2_ESM.xlsx-Table_S1-Unnamed_7
Genes (6): ATP23, CD274, COL1A1, CREBBP, CXCL5, FOXO3

Column: 13578_2024_1219_MOESM2_ESM.xlsx-Table_S1-Unnamed_8
Genes (6): ATR, COL11A1, CXCL9, HLA-G, MDM2, MTOR

Column: 13578_2024_1219_MOESM2_ESM.xlsx-Table_S1-Unnamed_9
Genes (5): ABL1, ATM, ATRX, COL5A1, CXCL10

Column: 13578_2024_1219_MOESM2_ESM.xlsx-Table_S1-Unnamed_10
Genes (5): ATR, ATXN3, COL5A2, CXCL11, SMC1B
